Paper: PMC5880234
Gene lists read by software from the paper's tables and supplementary files (Rummagene). Names were converted to human gene symbols, whatever the organism studied; row order is not kept.

Column: supp_gr.223693.117_Supplemental_Table_S8.xls-Indels_Exonic-Unnamed_6
Caption: Supplemental Material
Genes (473): MUC13, COL1A1, HIC1, SLC35F2, SESN3, ARID1B, OR2A14, MSH3, C12orf56, VRK1, CCDC66, MAP3K14, ADAMTS2, PSORS1C1, AAK1, USP36, SEC23IP, MROH8, RPL29, ZNF480, ERICH3, SETD1B, ATRNL1, SEMA4C, AURKC, CTBS, IRF5, HSP90B1, BAAT, NAALADL1, TSPYL1, ISM2, COL18A1, SBK3, DMKN, MAP7D1, ALKBH7, IRF2BPL, ART5, DOCK4, SPATA31E1, MMP28, GPATCH4, EI24, GDF3, GLI2, KAT6A, SHANK1, DAGLB, CYFIP2, AK5, ELP5, PRAG1, NUTM2F, PRKRA, DZANK1, NPRL3, DCHS2, CPS1, SYNJ1, TSN, SH3BGR, ARK2N, AOAH, RNF214, PNLIPRP2, DEFB126, SHISA5, PTPN23, ITGAX, OXA1L, HSPBP1, PRR36, DSCAML1, PIK3R6, SOX9, SRA1, ARMC9, SON, USP9X, ATAD5, UBXN8, ABCF1, USP6, HOMEZ, NCOA6, ATXN2, USP13, NR1H2, KRT1, EME1, MEIOSIN, SLAIN1, CNDP1, RERE, THAP11, SLC4A5, WRNIP1, HAVCR1, OR4L1, GMPS, OR7C2, ATG9B, SERPINA2, ZNF714, SFPQ, MYO15B, FDFT1, ASB4, GREB1L, ZFHX3, CERS5, BAZ1A, ZNF579, ADGRG4, CDKN2AIP, MXI1, B3GNT6, CYP1A1, SYT14, IFT172, MLIP, NCOR2, H1-3, SUGP2, NRDC, DEFB132, ZNF141, KRT4, LRRC17, SRPX2, ZNF695, ICE1, ERI1, EVI5L, OR2W3, DNHD1, APOBEC3H, ZBTB33, IFT140, MRPL18, CC2D2A, APOL4, COL26A1, GPSM2, ZNF682, OR2T35, PTPRZ1, SARM1, CYP2F1, CYP4B1, PIK3C2G, SRSF8, TEF, OR51T1, SYNM, ZNF595, ZHX2, CHRNA3, ZSCAN26, OR14A16, CRYBG2, URI1, CDC42BPA, DBNDD2, PLK3, PRSS16, UNC93B1, SYNPO2, ROBO3, TRIM41, LTBP4, PPP1R18, LIPM, UBAC2, ZNF408, LARGE2, PRUNE2, SEC11A, FANCC, FAM228B, TMEM184A, GRIFIN, GNAI2, ISLR2, CDCP2, KIF17, CASQ2, HADHB, LRRIQ4, PHETA1, PSMD13, OR5K3, TRIM52, BRD10, ATF7IP2, CLCA4, MUC16, SLC38A10, ARHGAP45, AGAP6, HLA-B, EGFR, CNOT1, CELF6, VSIG10L, OR52D1, PLIN5, SLC6A9, LRRK1, NUDT18, ATXN1, POMZP3, HLA-DRB1, GHDC, FOXN4, UHRF1, RIN3, API5, GPRIN2, RTTN, SPON1, ZNF2, KCNN2, GBA1, ITGB5, GSTM5, GFM2, DHDH, DNAJC28, ZNF283, MITF, ACTN2, LTF, ZNF274, LAMA5, MAB21L3, TREH, CLDN7, FSIP2, RC3H2, TMEM33, HECTD2, ZNF598, FAM171B, OR11G2, DRC5, ZNF74, CACNA1D, ZNF626, ZNF772, DICER1, PPIP5K2, NOS3, CREB3L2, FAM90A1, PODXL, RPL14, AXDND1, A3GALT2, AKT2, IQCF2, EBLN1, CWC15, RFPL1, OR5K4, NATD1, COL4A6, RAI1, ZAN, TDRD3, ZNF518A, ANLN, EMG1, SACK1G, TDG, WDR81, LCE4A, MYCT1, NLRP1, RCAN3, EIF2AK4, DENND4B, ZNF778, VKORC1L1, ASPHD1, CARS1, GPBP1, FOXO3, GRIA3, TAS2R8, COXFA4L3, GARIN5B, TMIE, NUDT11, KISS1, USP20, PIK3C2B, KIZ, NBEAL1, GRK3, NOD2, SYMPK, EOMES, SCAMP1, CCDC150, ZNF646, CCDC180, VPS11, MUC19, RASD2, SAAL1, GPAM, KCP, PLIN4, SCARF2, ALMS1, ACSBG1, RBMXL3, PHLDA1, SMAD5, ADRB3, SCRN3, HRNR, ALG1L2, RIBC2, KRTAP9-1, MAPK8IP2, P2RX5, FAM186A, MESP2, OR5H6, DGAT2, ZNF880, SPPL2B, KRT83, BSG, OCIAD1, SHOC1, DRC11L, HDGFL2, PLK5, ITPRID1, PIKFYVE, DUSP16, PCDHB9, SIGLEC12, GRIP2, ZNF469, MUC4, SPEN, PTGES3, MYO5A, CENPV, ITSN2, SPOCD1, KAT2A, KRTAP4-8, STAMBPL1, C17orf100, OR4X1, ERICH5, LYST, LRP1, BTNL2, VEGFC, PEAR1, KRTAP9-2, PRKDC, PABIR2, P3H3, OR52B4, FERD3L, CNTNAP4, MAP3K4, DIXDC1, RTN4, KRABD3, LRSAM1, HRC, UBE2J1, DPP3, GLIPR1L2, CLDN16, PIGA, DMRT3, PTPN18, POLI, SPATA31F3, HLA-DQA1, SQSTM1, MAML3, OR2T12, PCLO, YEATS2, CEP295, TMEM80, PRDM2, ANKRD33, ADAMTS10, CCN5, DDHD1, HOXD9, KIAA0586, ELK3, YTHDF3, KDM2B, DGKK, SPATA31G1, PKD1L3, THNSL1, TUT7, MEF2A, CFAP74, ADRA2B, MMP12, LHFPL4, COL6A5, REC8, DYRK1A, RIC8A, TP53TG5, SLC25A34, NEFH, CCDC9, RNF212, ERP27, SLC35F4, GPHB5, PLEKHA2, NME4, ALDH3B1, AKAP3, CYP4F8, NUMBL, SLC22A1, VCAM1, REXO1, PKD1L2, GIGYF2, BCKDK, KHNYN, EMCN, TMEM37, ZNF431, DCP1B, USP40, CLTCL1, GPR50, ORC2, PLCD3, CCDC33, RGS3, MYO18A, ADAM33, KLRF1, GOLGA6L2, ARHGAP42, M6PR, RBIS, MS4A14, KIAA0040, OR2D3, ST6GALNAC2, MAML2, CXCR2, MSMO1, CTU2, SYNGR1, PDE11A, POLDIP2, OR2T4, CACHD1

Column: supp_gr.223693.117_Supplemental_Table_S8.xls-Structural_variants_exonic-Unnamed_7
Caption: Supplemental Material
Genes (67): USP18, CEL, LILRA3, NPIPB5, PRIM2, MUC12, CT45A7, NPEPPS, SRGAP2B, DUSP22, OR4F17, NBPF8, PRB1, TPTE, GOLGA6A, CNTNAP3B, FRG1, CACNA1B, CLPSL1, TCAF1, DYNLT5, TRIM49, KANSL1, LPCAT1, RUMY2, PCDH11Y, NOTCH2, NBPF10, AMY2B, THOC3, MBD3L5, OR2A4, ANKRD30A, POTEG, PPIAL4G, FAM90A1, OTOA, SULT1A1, LPA, ANKRD36, OVCH2, OR4N4, TMEM185A, POTEJ, SEC22B, SPDYE1, ZNG1E, NPIPB3, HLA-DRB1, OR11H12, CLPS, NBPF14, PDE4DIP, ARHGEF5, CROCC, WASHC1, NBPF20, CNTN5, FAM86B1, LRRC37A3, TGIF2LY, CTAGE6, SPDYE6, POTEM, SYT6, FLG, MRGPRX1

Column: supp_gr.223693.117_Supplemental_Table_S3.xls-Supp_Table3-Unnamed_55
Caption: Supplemental Material
Genes (82): TSPOAP1, ADCY4, HMMR, NUP98, CEP19, TET3, ZC3H11A, PROSER3, LSM14A, KRTAP15-1, PEAK1, PMP22, COL1A1, PRKCA, ADAMTS14, GPR84, PTK2B, SLC1A7, GMPS, MMP9, LRRK1, RMDN2, SEMA7A, SHROOM3, TAS2R46, DNAH7, IQCB1, NOTCH1, FLNB, KMT2D, DZIP1L, ACRBP, CLP1, GLIPR1, OR8U1, FXYD4, MTF2, TMED3, WNK3, PIEZO2, TACC3, TAS2R41, MACO1, PAN2, SPMIP8, HAUS3, NSMCE2, TJP3, XRN2, ZBTB38, NPY4R, TRANK1, SLC38A7, CFAP57, DDX43, FNDC3B, TTN, BMPR2, MPHOSPH10, SRPX, ATP13A5, ASPM, RSAD2, EIF3D, TRIP11, COL2A1, APOB, AK8, IGSF1, RNASEH2C, CHD6, KLHL14, CAV3, ABCG5, NARF, PSMB7, SLC7A8, PRRC2A, ATP2A1, PCNT, CACNA1B, TDRD7

Column: supp_gr.223693.117_Supplemental_Table_S6_.xls-NS_exonic-Unnamed_51
Caption: Supplemental Material
Genes (998): OTOG, PLXNA4, PRX, HSPG2, BTN1A1, ALOXE3, TSHR, PCDHA3, NR3C2, TNFRSF11A, MYLK, MYO9B, KIF17, PKD1L1, VRK1, ZNF117, FUT3, PML, PRB4, HTR3C, PTS, MAST4, HROB, GRK4, BCL2, IQCE, MUC5B, NPAS3, COL4A2, NBN, ATG10, CHIT1, PCK1, SLC7A10, MMEL1, PIK3R3, ABCA1, SVIL, BIRC5, CACHD1, MYO15A, RIT1, GLDC, TRMT44, KCNE4, TCF4, ADAMTS16, AKR7A3, USP45, AKAP5, EIF2S3, SEZ6L2, PABPC1, HELQ, WDR72, ZNF469, PYY, PTPN21, PTPRCAP, LAMC3, PIKFYVE, FRAS1, ABCC11, RABGGTA, DENND5A, MSX2, CACNA1I, RYR3, CTSC, DCLRE1A, OR13G1, COL1A1, WWC2, SLC14A1, CLHC1, FAM20C, SRA1, SERPINA10, SFTPC, CACNA1C, PLIN1, PPARGC1B, TCF12, TF, XDH, OR5H6, CTNNA3, PADI4, SPATA31F1, CSGALNACT1, TDP1, HLX, LAMA4, PARP1, SLC34A2, B3GNT3, HEXB, ABRAXAS1, CASP10, SOHLH1, HYDIN, CYP2F1, SORL1, ITIH1, HAS1, FIP1L1, MOK, HRG, PRAMEF2, ALX4, TRPM2, SLCO2B1, SAA2, CEP126, KPRP, TDRD7, HTR3B, ATF6, DCHS1, UNC5C, NPHP4, MMP3, OPTN, SART3, C9, ATPAF2, SPINK5, TMEM38B, TEK, CPZ, CYC1, CD86, SLC7A9, ARMS2, DNAH7, ART4, PDCD4, ALS2, CHI3L1, DPM2, ARL11, AKR1C4, RXFP2, OR10Z1, LTBP1, ROBO3, TXNRD2, DNAAF11, KRT38, MSMO1, CARD9, GLB1, ALDH5A1, NGF, CHRNA2, UPK3A, BRAP, SCN4A, KPNA1, N4BP2L2, DCC, CSMD3, AP3B1, COQ4, CCDC40, TRAK2, FBXO7, PHF21A, MEP1B, ZNF419, COL4A6, MUC13, IGF2R, HPS5, COL11A1, A2M, NELL1, PER1, ACP6, ADAMTSL3, CNGB1, CLYBL, IRAK3, DENND2B, GZMB, APOB, TMEM106B, PLA2G4C, DLAT, GMPPB, PALLD, PRND, NEB, PIK3R2, CREB3, LAMB3, KIF11, CYP4A22, ADTRP, PEX3, GLI1, NEUROG3, CA6, SPTBN2, RASSF1, ACAN, SIX6, SPANXN5, SLCO1C1, RBMXL2, ZNF79, KRT13, GLP1R, ATRNL1, ITGA9, PALM2AKAP2, COQ2, KISS1R, PTPRD, RNF213, DNAAF5, AIP, GSDMB, MTRR, CNDP1, SLC4A3, ABCC3, PDLIM5, TNR, TRPM6, HSD3B1, MST1R, PTGS1, FZD6, CAMK2D, SERPINA6, CSAG1, VWA3B, HCAR1, ADCY10, CD226, NCAM1, NUCB2, PDE6H, ZMYM5, ITIH3, ARHGAP31, PDE11A, FBXO38, MFGE8, RMI1, CDH5, TSHZ1, ATP10A, DRC5, KIR3DL1, AK2, UTRN, TSPEAR, NOTCH2, PRLHR, TNC, HYLS1, MBD6, KLRK1, SETDB2, PGBD1, EME1, SORCS1, ASCC3, HPSE2, KIF23, ABCC12, LLGL1, NUP214, FREM2, SPTB, ACTR3C, TRAF3, OR51F1, SEMA3D, GLIS3, DDX59, COL4A1, MMP9, TBC1D4, F2RL1, PLA2G2D, EFTUD2, C8A, CASP9, TAF3, CIITA, ITGA8, BPIFA3, MPP3, FUT6, CALCOCO2, DAPK1, IFT140, DYNC2H1, PNKD, PRKAR1A, DNAH14, CTSH, DISP1, HDC, HGD, ANK3, KIAA1210, PLEC, KDR, DNAH10, LAMA3, CPOX, MMP20, POLD1, LHCGR, EDARADD, GJA3, ZACN, PARL, DCDC2, TTLL11, PTF1A, ZNF80, SLC52A1, ZFYVE27, TGM2, ANO3, RIPK4, CCL22, FOXA1, EXO5, ASXL3, OBSCN, ATP8B1, HIVEP2, OR51A2, AFF3, PIK3C2G, PTGDS, PGM1, GP6, POU3F4, ZNF335, SLC29A3, LTN1, AGL, MUSK, TNFRSF10B, LIPC, ATXN2, FSTL5, CR1, CFAP57, PLEKHG4, GALNTL5, SCO2, STK33, EPHA6, SRPX, LRP5, COG6, MAP6, PCDHB16, TTF2, PPP1R3A, PTCHD3, C8B, ABCB5, GRK5, ATM, BAAT, UBAP2, HCFC1, REV3L, CMKLR2, NDUFA11, KLRC2, LAMA5, ADAR, CCDC18, POLE, KCNJ15, PZP, LRSAM1, TSSC4, MYO7B, WWC1, POF1B, CDX2, BEAN1, CER1, IL23R, SPATA7, SLC12A1, RUNX1, HBG2, SZT2, IQGAP2, MIA3, PCARE, BTLA, ADAMTS10, RTTN, SERTAD1, AOAH, GSTO1, POLRMT, SUCLA2, RNASE3, CYBRD1, FAT2, SLC39A6, ADRB1, LGALS8, CEP63, ABCD4, NLRP14, PGLYRP4, ENPP1, DSPP, COL15A1, GLI3, GSTO2, TBC1D1, TET1, ATXN1, FMN1, PASK, RP1, FBN3, MST1, KCNMB3, AKR1E2, OTOGL, IL12RB2, CCDC33, DHTKD1, SDHD, AKR7A2, IGFBP1, KDM4C, DMD, GP1BA, GSTM3, CHGB, SLC22A14, CSF1R, CYP3A7, TSPYL5, PMP22, NARS2, BRIP1, DNAH9, UNC13A, ZNF624, CCDC198, BICC1, ALK, MXRA5, NPAS2, PRAMEF4, CYP4F12, TNFRSF10A, HTT, PDHX, CCDC14, GYPE, MYO5A, DGCR2, ABCA2, CRELD1, MPP7, STING1, CYP4B1, NCF1, PCM1, SLC25A43, KIAA1755, MAGEB16, NPSR1, CACNA1B, RREB1, ROBO2, MLPH, RPS6KL1, PFAS, GRM1, GPRC6A, PRB1, NEU2, OPRM1, CHD1L, PCSK9, CUL7, PPIG, RYR2, CLCNKB, ERMAP, ABCC8, GALP, SYNE1, SEMG1, NFATC1, TUBGCP6, AHNAK, SHROOM3, STXBP5, CYP2A6, TMPRSS15, CASP8, CLSTN2, APBB3, SLC1A3, MOCOS, HUS1B, SGSM2, COL17A1, BRWD1, LRP2, EPS8L3, AARS2, UGT8, HS1BP3, NOTCH3, AKAP9, LARS1, SERPINB2, SYTL3, MLH3, ANO7, DNAH5, BMP2, MTHFD1, ARHGAP24, LAMC1, CNGA3, COL14A1, IL10RA, STRA6, SELENOP, PPP1R15B, RB1CC1, TEP1, GORAB, ZFR2, FHOD3, CYP1A1, CILP, SPAG1, IFNL3, ST8SIA2, NCKAP5, GSDMA, DMAC2, TRPV4, TAF7L, CASR, GCNT2, PHLDA2, DCAF13, FAM91A1, SI, SAXO1, MYCL, EGF, SLC26A3, DPP6, FASTKD1, CNOT4, SELL, CEMIP2, GM2A, CD33, TAS2R9, TECPR2, BMP3, G6PC2, COL3A1, COL4A4, A4GALT, PTPRB, IL17RD, MMRN2, CASP1, OVCH2, SLC35G6, NAGPA, KLK4, SLC45A2, CCDC88C, BANK1, CDON, WDR4, NLRP2, EFHC2, STXBP4, LCE5A, TG, DBT, TRIL, PIGN, BRCA1, KRT10, EPG5, RAET1L, PTPN13, PTPRQ, SELP, HLA-A, NOBOX, CEP135, NBAS, BMPR2, VPS33B, DIO2, PEX16, KNG1, GSTZ1, CHSY1, IL17RA, CR2, NRG1, SP100, LTBP4, GDF3, MYG1, POMGNT1, TREH, DHX36, NUDT6, PLG, MDN1, ALDH6A1, VCAN, AHNAK2, SNX19, MOG, SYT11, KMT2C, TSEN2, CDH15, ALDH1A2, KATNAL2, NME8, TMC8, SLC14A2, DKK2, SYNE2, TMPRSS5, TTN, SCN3A, OR1B1, NRL, TMPRSS6, SLC22A1, IFT54, GABRG2, SERPINB11, SLC17A9, PGAP6, PARD3B, CD1E, IL34, WDR31, TNFSF14, FPR1, FTSJ3, EFCAB13, PIF1, NRP2, NECTIN1, PLA2G3, TRPM3, RTKN2, RHBDF2, SERPINB5, CLCA1, NQO2, LRP6, PRCP, ZNF292, ACACB, ARL13B, CSF1, CUBN, ACBD5, PRIMPOL, NFKBIE, IRAK1, VWF, SLC26A2, HSP90AA1, NPC2, FREM3, RFX2, SLK, ANKRD6, SLCO2A1, PEX10, PRMT3, CDK11A, SLC6A5, SIGLEC12, ZC3HC1, MTCH2, ABCB1, POU5F1B, SMARCAD1, PLXNA2, MUC6, INPP4A, ROM1, MYO18B, AXL, INSL3, CTRL, OR10J1, KMT5B, CNPY3, LACC1, BCORL1, LAMA2, DNAH11, MMP14, ITGA11, FREM1, IL16, EXOSC3, WDR35, ANKRD26, CAMKK1, MEGF11, SPATA21, ZNF24, MYOT, SLC24A5, NAT10, ATP13A5, GARIN4, ZNF543, CACNA1S, CPA1, HDLBP, POLR2E, HPS4, ALG9, MUC2, TSHB, SDC3, OR1J1, SP110, LRP1, MYH7B, HCRTR2, MTCL3, DTHD1, PROCR, CCR2, OR12D2, PRDM16, SERPINF2, SMCHD1, ABCA7, CASP12, CNTNAP5, GPC6, GYS2, OBSL1, TMC3, HIVEP1, PEAR1, PSMA6, CBY2, LBR, ABCG5, MCF2L2, ZNF544, USP24, BBS2, C1R, SYNM, LOXL2, PLA2G4A, CORIN, GPD2, ADAM22, CABP2, NR1H2, KCNJ5, CEP68, TBXT, STAT5B, SLC9C1, IQCB1, LYRM4, ELP1, MCM4, OPRD1, PIWIL3, MAN2A2, CTC1, EMC1, SPTA1, NCF4, NLRP1, LRPPRC, CLCN1, C5, FLT3, ZNF311, NBPF1, HEPACAM, SLC6A18, CCDC171, TLR5, PRDM2, CEP164, SCN10A, COX10, CDK5RAP3, ECM2, ANKS6, NHLRC1, ITIH4, IL3, GRIN3A, TAS1R1, ZNF813, ANKRD11, CFI, MYO1E, MACC1, HCRTR1, CSNK1A1L, DIS3L2, ABCA4, NCOA1, SLC35G2, PRPH2, SUMF1, NTRK1, AGXT2, CLCNKA, NT5E, VSIG10, PROP1, OR6Y1, SALL1, ITM2C, ACTN3, NOTCH1, ZNF534, HCLS1, KIAA0319, ADA2, EBLN2, RNASEL, ASNS, GRIP1, AFP, FAT3, C7, SLC22A2, TOPBP1, ZNF77, KISS1, B9D2, SCARF2, ADGRG1, SIX5, CCDC170, DNAAF3, FBLN1, BMS1, SLIT3, CALHM1, SERPINB7, COL25A1, KLK3, ZNF517, PRSS56, PCDHGA10, ABO, PEMT, KIF7, F5, CLCA2, ZAN, ARHGAP29, DDX20, SMC1B, PGC, WDR13, CYP4F2, CUX2, LRRC34, ANKLE1, FANCB, SLC17A3, NAV2, SLC25A39, FBN1, CNGB3, FBP1, TNFAIP2, FAT4, CYP26C1, FTCD, SLC39A13, JCAD, PAX4, TAS1R2, NPAT, LIPI, FUZ, ECM1, ATP10D, CASP5, C1S, FNIP1, GDF1, TRPA1, KLK7, CNTROB, ANKK1, MYOM1, SGCE, ZIM3, EXPH5, CPS1, CLTCL1, FLG, CCN2, CACNA1E, WNK3, OR51G1, EPPK1, CDKAL1, CFHR2, AURKA, TFPI, DHDH, SNAPC4, ZBTB40, PDCD1, GUCY2C, GOLGB1, MACF1, NOS1AP, RAI1, ECEL1, ACOX1, ZC3H3, SAMD9, ITGA4, TCF3, CYP4V2, CPA6, SPAG17, FANCD2, WRN, SORBS1, DYRK1A, CCDC148, NISCH, ATXN7, HK1, GRK3, MYO5B, FSCB, EI24, FBLN2, PDE1C, TOR1A, ABCG8, CCDC78, ARHGEF15, RIGI, USH2A, HERC2, ASPM, ABCA13, KNL1, OR10X1, SREBF2, ABCA10, MECOM, MITF, MCUB, IFIH1, OR10C1, DDOST, TAF2, NDUFA9, ZNF778

Column: supp_gr.223693.117_Supplemental_Table_S6_.xls-NS_exonic-Unnamed_57
Caption: Supplemental Material
Genes (991): TMPRSS15, RASSF1, PIK3R3, MDN1, SERPINB7, SLC22A2, DCDC2, TSPEAR, ATP10A, CBY2, GDF3, AKAP5, TNR, WRN, DISP1, NRL, WDR31, NR3C2, DIS3L2, TFPI, ATP13A5, SIX5, KCNJ15, DENND5A, CARD9, PLIN1, MEGF11, SALL1, BRAP, TBXT, TRPA1, TRMT44, POLE, CCDC198, PLEKHG4, SYNE1, MYOM1, ZFYVE27, DCC, CPZ, SPTBN2, CASR, DHDH, MST1R, RXFP2, SCN4A, TEP1, RABGGTA, IQCE, FANCD2, MST1, CYP4A22, TSPYL5, ZNF24, MTRR, PARP1, SLC22A14, RIPK4, PRPH2, SMC1B, ZAN, CMKLR2, IFT140, RYR2, CFAP57, WDR13, CYP3A7, CLCA1, NPAT, STRA6, PCSK9, SCN10A, CYP1A1, PEX10, ANK3, ZFR2, PIK3R2, HS1BP3, LARS1, TNFRSF10B, SYTL3, OR10X1, KISS1R, TMEM38B, SRPX, ALG9, ZBTB40, DNAAF5, MMP14, TMEM106B, HSPG2, NUDT6, CER1, TET1, EPPK1, LRP2, EIF2S3, NARS2, PIF1, KLK4, CUL7, MTCH2, ABCG8, PER1, TRIL, WWC1, MUC13, STAT5B, WDR4, PLXNA2, DCAF13, ATXN1, NDUFA11, MEP1B, HELQ, C5, DBT, MMEL1, FTSJ3, PTCHD3, CDK5RAP3, SYT11, CR1, GPRC6A, TNFSF14, HRG, SOHLH1, SRA1, KRT13, PCDHGA10, ZNF77, OTOG, SIX6, ARL11, HIVEP1, CSF1R, CD86, KLRC2, INSL3, TRAF3, PRB4, POLD1, DMAC2, NISCH, ATM, AFF3, CRELD1, ATRNL1, ALX4, PMP22, NDUFA9, AXL, GSDMA, RTTN, CPA1, BCORL1, FAT3, ADCY10, POF1B, BRWD1, COL1A1, CSNK1A1L, ALOXE3, PHLDA2, RUNX1, SPAG1, NCF1, STXBP5, HTR3B, COL14A1, OR1J1, OTOGL, SDC3, BBS2, KMT2C, CA6, CNGB1, ATF6, FREM1, FMN1, HLX, ABCC11, FLG, MMP20, NBAS, CCDC148, NCKAP5, SLK, STING1, A2M, UTRN, CNDP1, ACAN, AKR7A3, PLG, MYO5B, N4BP2L2, NPAS2, ADRB1, ANKRD11, SLC26A2, CDKAL1, MYO7B, PIKFYVE, ZC3HC1, CLCN1, ABCA13, GDF1, F2RL1, NOS1AP, PRB1, GLIS3, GRIN3A, UBAP2, TREH, SLC39A13, PROP1, GRK4, EXPH5, NOTCH1, IL23R, CASP9, SLCO2B1, TSHZ1, PRMT3, PRAMEF4, TRPM2, ZNF517, HAS1, COL25A1, MECOM, XDH, TAF7L, FPR1, PTPRD, STK33, CACNA1E, PTPN21, CCDC14, ECM1, HBG2, SELL, CYBRD1, TLR5, CAMK2D, ECEL1, KIF7, ADAMTS10, BANK1, BICC1, ZNF534, ABCA10, COQ4, NECTIN1, INPP4A, VWF, GRIP1, DRC5, KNG1, ALS2, ECM2, ERMAP, PIGN, AHNAK2, ITM2C, CACNA1S, PCM1, CACNA1I, CACNA1B, SYNM, CORIN, REV3L, HCRTR2, PRDM2, SLC14A1, DAPK1, TGM2, PARD3B, USP45, ITIH3, GRK5, GPD2, PALM2AKAP2, OR1B1, FOXA1, CDK11A, GLB1, C1S, CUBN, CLYBL, IL17RA, SLC17A3, SERPINF2, NUCB2, ITGA4, SAXO1, OR12D2, NRG1, TAS2R9, MCUB, ZC3H3, CIITA, MMP9, RAET1L, ITGA8, HYDIN, PSMA6, PPIG, CD33, CTSH, DNAH14, KRT38, MYO18B, ZACN, PGM1, TBC1D1, IGF2R, OBSL1, SLC1A3, LBR, IQGAP2, HUS1B, ROBO2, CD1E, SMARCAD1, HDLBP, IFT54, SFTPC, NOBOX, TMPRSS6, OR5H6, DKK2, FLT3, GALNTL5, DLAT, HLA-A, ELP1, SCARF2, SUMF1, SPATA7, CCDC18, DHX36, GSTM3, SMCHD1, VSIG10, PLA2G3, NQO2, OR10C1, TMPRSS5, AURKA, PAX4, AGXT2, TMC3, HCLS1, CREB3, LCE5A, ADA2, PLA2G4C, HPS5, ACBD5, BEAN1, KIF11, GLDC, GALP, ART4, CAMKK1, KNL1, TMC8, DPP6, TBC1D4, SLC25A39, COL15A1, ITGA11, OPRD1, SGSM2, LAMA3, HROB, CYP4F12, SAA2, RBMXL2, IL34, NPSR1, LHCGR, SIGLEC12, MYOT, KISS1, HSP90AA1, SLC34A2, MYG1, DHTKD1, PROCR, B9D2, FBXO38, ZNF778, DCHS1, EPG5, PNKD, CABP2, SLC7A9, NEB, MPP7, GSTO2, G6PC2, CEP68, SPINK5, AK2, GM2A, MOK, IFIH1, DIO2, ACTN3, MAN2A2, SLC4A3, LIPC, TNFRSF11A, DSPP, ABRAXAS1, COL11A1, MAGEB16, ROBO3, FBXO7, ARHGEF15, CASP12, RFX2, CSMD3, CCDC33, UGT8, NLRP2, SLC14A2, ACP6, AKR1C4, SP100, MUC6, SP110, CSGALNACT1, KPNA1, NPAS3, VRK1, DNAAF11, LAMC3, SORL1, TRAK2, MITF, POU5F1B, LIPI, CILP, EBLN2, ABCA4, SPTA1, LRP5, SAMD9, PRCP, SNAPC4, NCF4, FSTL5, MYCL, PEX16, MOCOS, IRAK3, LRP1, LAMA4, TCF12, DPM2, FASTKD1, NBPF1, HYLS1, PDLIM5, TF, HK1, SDHD, CHRNA2, AHNAK, SCO2, SNX19, SLC24A5, HIVEP2, ADAR, PTGDS, CDX2, SLCO1C1, CCDC40, CFI, PDE11A, HTR3C, DDOST, RAI1, COL4A4, SLC6A18, HPSE2, DNAH10, GP6, RREB1, PCDHB16, AKAP9, PADI4, TRPM6, CUX2, COQ2, NAV2, CHGB, CHI3L1, TAF2, CNOT4, EFTUD2, NEU2, OR13G1, FHOD3, FBN1, FIP1L1, STXBP4, GORAB, MYO15A, FAT2, FZD6, HGD, MIA3, ZNF544, MCF2L2, SLC39A6, ZNF543, LLGL1, CLTCL1, ATPAF2, RYR3, CNPY3, GARIN4, ZNF419, ASCC3, MUC2, SLC45A2, ACACB, ARMS2, MUSK, ABCC12, ALDH5A1, ADAM22, ADGRG1, CTNNA3, PCDHA3, CEP135, VPS33B, KIF23, PEAR1, C8B, OVCH2, MMRN2, FAM20C, CDON, ZNF624, ABCC3, GLI3, ITIH1, APBB3, MUC5B, PEMT, LRP6, MYO9B, TTLL11, MTHFD1, ABCB1, ZMYM5, CEP63, BPIFA3, LRRC34, GCNT2, NFKBIE, DENND2B, GABRG2, SLC29A3, COL3A1, PIK3C2G, PTF1A, PPP1R15B, PRIMPOL, CSF1, LACC1, MSMO1, KDM4C, MXRA5, FREM3, ATP10D, MAP6, CHIT1, NFATC1, NRP2, FSCB, KATNAL2, ABCA2, CDH15, CEP164, C7, PDE1C, ANKLE1, GSTZ1, CYP4F2, NLRP14, TDRD7, PARL, ALDH6A1, ZNF292, CPOX, NT5E, AARS2, ANKRD6, OR51A2, NEUROG3, DNAH9, TAS1R1, ZNF80, KCNJ5, AP3B1, PGC, MSX2, DGCR2, GMPPB, PRX, SERPINB5, EDARADD, PGAP6, SPAG17, SETDB2, CASP8, SEMA3D, ADAMTS16, LAMA2, ZNF335, CLCA2, LYRM4, IL16, PCK1, SLC35G6, SEZ6L2, TNC, ABCD4, GJA3, PIWIL3, PRSS56, SGCE, BTLA, HSD3B1, TEK, FRAS1, GSDMB, HERC2, PML, GYPE, POMGNT1, MFGE8, SELENOP, GZMB, KCNE4, MPP3, LAMC1, PLEC, LAMB3, FBLN1, CD226, EPS8L3, CALCOCO2, PLXNA4, CSAG1, RNASE3, MACC1, ARHGAP31, COG6, IL3, RP1, TDP1, ABCG5, HEXB, CCDC88C, PZP, KRT10, NAGPA, ANKK1, NUP214, KIAA1755, NOTCH2, ADAMTSL3, SVIL, FANCB, KIAA0319, ATG10, GP1BA, GOLGB1, WDR35, KIAA1210, POLR2E, RNF213, OPTN, CTSC, SPANXN5, CYP26C1, NCAM1, DNAAF3, ALK, NHLRC1, MMP3, ATXN2, CALHM1, BIRC5, BRIP1, CLSTN2, IL10RA, CYP2A6, ATP8B1, MAST4, OR51F1, VCAN, DYRK1A, HPS4, C8A, VWA3B, EMC1, DDX59, LAMA5, CR2, SLC12A1, IQCB1, AOAH, SUCLA2, RHBDF2, CEMIP2, FNIP1, PFAS, SERPINA10, HEPACAM, MBD6, ZNF79, SLIT3, ABCB5, SLC7A10, PTPRB, PTPRCAP, PHF21A, JCAD, C1R, PDCD1, TRPM3, ENPP1, TSHR, PLA2G2D, PDCD4, CTC1, BCL2, MLH3, CPA6, ZNF469, COL4A2, CYP4B1, PRAMEF2, APOB, BMP2, ACOX1, MCM4, USP24, ABCC8, GLP1R, ABCA7, KIF17, SLC25A43, RTKN2, IGFBP1, EFHC2, TOPBP1, EFCAB13, PEX3, SLC17A9, PYY, SERPINB2, NME8, BMP3, OPRM1, ASXL3, F5, NBN, DNAH7, HCFC1, PRDM16, CEP126, UNC5C, AKR7A2, ABO, SREBF2, PABPC1, EI24, NOTCH3, CACNA1C, RB1CC1, PTS, ASPM, PGLYRP4, OR6Y1, NELL1, PCARE, PTPN13, MYH7B, NAT10, PRKAR1A, AKR1E2, DNAH5, SLC6A5, CPS1, CDH5, FTCD, PPARGC1B, CASP1, UPK3A, ANO7, SLCO2A1, EGF, SPTB, PTGS1, AFP, IRAK1, FAT4, ASNS, SORBS1, PDE6H, BMS1, KLK7, GPC6, ITGA9, IFNL3, KMT5B, NPHP4, ALDH1A2, PASK, TOR1A, CNGA3, C9, ZNF311, KPRP, EME1, TCF4, LGALS8, COX10, MOG, B3GNT3, ARL13B, CASP5, FBLN2, COL4A1, ARHGAP29, MYLK, PPP1R3A, WNK3, FAM91A1, POU3F4, HDC, BMPR2, PRND, LTBP1, OR10J1, ITIH4, TTF2, LOXL2, BTN1A1, KIR3DL1, DMD, FUT6, ANKS6, CCN2, GSTO1, HTT, COL17A1, A4GALT, GUCY2C, GLI1, TAS1R2, USH2A, CNGB3, PDHX, CASP10, CYP4V2, SPATA21, MYO1E, SORCS1, SCN3A, CCL22, TXNRD2, CYP2F1, TSSC4, TNFRSF10A, PGBD1, CCDC78, MYO5A, RIT1, RIGI, RPS6KL1, TNFAIP2, HCRTR1, CFHR2, CACHD1, ZIM3, ST8SIA2, PLA2G4A, ZNF813, LTN1, DNAH11, FUZ, PALLD, COL4A6, CCDC171, KDR, EXOSC3, TECPR2, AGL, NR1H2, SZT2, LRSAM1, TCF3, OR51G1, SLC26A3, SI, NCOA1, FUT3, CLCNKB, CNTROB, IL12RB2, TSHB, SYNE2, ZNF117, GRK3, FBP1, TUBGCP6, OR10Z1, ATXN7, CHSY1, CNTNAP5, NLRP1, TTN, TRPV4, HCAR1, NPC2, MACF1, BAAT, FREM2, SERTAD1, POLRMT, AIP, DDX20, CLHC1, CYC1, SERPINA6, ABCA1, TSEN2, LTBP4, SART3, NGF, ANO3, WWC2, GRM1, PKD1L1, TAF3, IL17RD, CTRL, OBSCN, RNASEL, NTRK1, LRPPRC, DTHD1, FBN3, KCNMB3, CHD1L, SEMG1, DYNC2H1, ACTR3C, KLK3, RMI1, ARHGAP24, ANKRD26, SERPINB11, KLRK1, CCR2, GYS2, SLC9C1, MLPH, PRLHR, DCLRE1A, TG, EPHA6, ROM1, SELP, PTPRQ, SHROOM3, CLCNKA, BRCA1, UNC13A, SLC22A1, WDR72

Column: supp_gr.223693.117_Supplemental_Table_S6_.xls-NS_exonic-Unnamed_65
Caption: Supplemental Material
Genes (986): TUBGCP6, TLR5, KIAA0319, POU3F4, DCLRE1A, OTOG, KIF11, MMP9, COL4A6, NRP2, ATP13A5, PADI4, PTGS1, GSTO2, NEUROD1, OR1B1, MPP3, DNAH9, CPOX, SEZ6L2, NPHP4, MYCL, MUC13, B3GNT3, WDR31, BANK1, SAMD9, ABO, TOR1A, COQ2, IFT140, CNGB1, TMEM106B, HTR3C, CSMD3, SMC1B, CHIT1, ZNF79, ANKLE2, VRK1, PPP1R15B, ZNF517, MTCH2, EPS8L3, CTSH, CD33, ACTN3, HCRTR2, CYP11B2, NDUFA11, REV3L, TRPV4, RNF213, PGBD1, JCAD, DRC3, BRWD1, ABCA13, ATP10D, BRAP, STAT5B, BRIP1, CTC1, RIT1, ALDH5A1, LGALS8, ABCD4, OR10C1, MCUB, SPTA1, PGAP6, C9, RYR2, NPAT, HS1BP3, ACOX1, MLH3, PRSS56, ACACB, FBLN1, GYPE, CHGB, MCM4, F2RL1, CACHD1, GPD2, NPAS3, CTRL, WNK3, SLC25A39, ZNF311, TTN, NR3C2, CACNA1S, PEX16, C8A, BBS2, PML, SLC26A3, TG, IRAK1, TBC1D4, GALP, CACNA1E, SLCO2A1, NARS2, GPRC6A, SELL, GSTZ1, FOXA1, VPS33B, DIO2, HCLS1, AKAP5, SLC34A2, LRP2, DKK2, TRAK2, FTCD, CASR, OBSL1, SNCG, EME1, NGF, NLRP2, SCN4A, TOPBP1, CFHR4, GLI3, NOTCH2, CHRNA2, N4BP2L2, EDARADD, SPAG17, HROB, HPSE2, PRAMEF4, SLC39A6, PPIG, CDON, FPR1, SERPINB3, PTF1A, DHX36, SCN3A, ADGRG1, CACNA1B, SHROOM3, LIPC, CCDC198, HDLBP, ABCA2, SEMG1, CR2, MUSK, ARHGEF15, WDR72, SLC6A5, USP45, MOG, CYP4F2, LAMA5, GLP1R, FAT4, WWC2, AGXT2, NUP214, MYO5B, HGD, COQ4, ZNF292, SELP, TBXT, NCKAP5, DENND2B, SCARF2, NBN, CASP10, LTBP4, AIP, TNR, PARD3B, SOHLH1, INPP4A, OR5H6, KIR2DL3, AHNAK, FRAS1, KIR3DL3, FBP1, HCRTR1, ITGA11, MEGF11, SDHD, PIK3R3, PRAMEF2, CPA6, TRAF3, DNAH7, ZNF534, CCN2, ZBTB40, HELQ, TRPM6, PDHX, SLC39A13, GDF3, PTCHD3, DHDH, CPZ, TAF2, MAST4, MYO18B, LTN1, UBQLNL, EFHC2, CABP2, TET1, PSMA6, PROP1, PLEKHG4, PRND, AKAP9, ADA2, TNFRSF11A, KLK7, NEUROG3, MYH7B, HDC, CNTROB, SLCO1C1, NCOA1, TSSC4, OR1J1, LOXL2, RIPK4, MYOM1, GUCY2C, OPTN, SLC24A5, VWF, NISCH, GRK3, KATNAL2, IL17RA, HCAR3, G6PC2, DDX59, TECPR2, ECEL1, IGF2R, ADTRP, CLSTN2, GM2A, PLXNA2, LARS1, FREM1, MXRA5, DNAH14, IL3, VCAN, ADAMTS10, ALS2, PLEC, SERPINB5, ZNF624, NUCB2, DCHS1, NT5E, CLCNKB, SEMA3D, GSX2, MYOT, PLET1, BTLA, NCF1, SYNM, HTR3B, IQGAP2, SLC25A43, MYG1, BTN1A1, GLB1, TDP1, ACP6, SLC26A2, TEK, GRK5, MSMO1, ASXL3, RIGI, POF1B, HTT, INSL3, SORL1, HAP1, ABCB1, ITGB4, GP6, ITGA8, BMP2, PEX10, PLIN1, UTRN, TRMT44, HLA-A, HIVEP1, GSTO1, MOCOS, OPRM1, KNL1, ADAR, CLCA1, DNAH5, NRG1, DYNC2H1, MUC6, PDE6H, SRA1, COL3A1, POLR2E, FANCD2, DDX20, SP100, ADAMTSL3, DISP1, PLXNA4, SPATA31F1, MYO7B, CSF1, CYC1, UNC5C, KISS1R, KMT2C, PHLDA2, NEB, MYO9B, MAP6, MST1, SMCHD1, OR51G1, AGL, PARP1, HRG, PTPRCAP, CASP12, ZMYM5, KLK4, FBXO7, PTPN21, RPS6KL1, DENND5A, ANK3, ITGA9, AURKA, TRPA1, PCARE, FAT3, SIX6, ZC3H3, NLRP14, PRIMPOL, AFF3, APOB, IL23R, ADCY10, WWC1, OR6Y1, FZD6, KIF23, ANKRD6, CYBRD1, RASSF1, MACF1, KDM4C, ABCA7, SVIL, MYO15A, ZNF469, PRPH2, ENPP1, PKD1L1, GSTM3, MTRR, SLC22A14, ALOXE3, IFNL3, APBB3, EFCAB13, PIKFYVE, DNAAF3, BPIFA3, CD226, IRAK3, SYTL3, UPK3A, TAS2R9, TCF4, RAET1L, CR1, TAF7L, KIAA1210, SLC14A1, FSCB, NOTCH3, C5, POLRMT, RAI1, OPRD1, HSD3B1, FTSJ3, CSGALNACT1, ANKS6, FSTL5, CNGA3, PIWIL3, ATP10A, WRN, IQCB1, CPA1, MMP20, NFATC1, KNG1, HEXB, CD86, TREH, KCNMB3, CCDC78, SLC22A2, PCDHB16, ATXN7, CLTCL1, SETDB2, FUT6, ATG10, CREB3, ABCG5, STXBP4, EXOSC3, SLC7A10, LRPPRC, LAMA4, KCNJ15, GABRG2, ASNS, CHSY1, HIVEP2, PLA2G4A, OR10Z1, LLGL1, EPPK1, SREBF2, CYP4V2, COG6, ANKLE1, AK2, CSF1R, PDCD4, ITM2C, KPNA1, CUBN, CILP, FASTKD3, KLRC2, KCNJ5, ELP1, CHI3L1, FASTKD1, OR12D2, COL25A1, GCNT2, IL17RD, CEP135, EMC1, ADAMTS16, CNDP1, COL4A4, GMPPB, DNAAF5, PZP, SLC1A3, CCDC18, TXNRD2, GOLGB1, GYS2, ZNF80, NME8, LYRM4, CNPY3, COL4A2, GRIN3A, CEP68, CASP5, RREB1, PDE11A, HAS1, LCE5A, POU5F1B, SYNE1, CPS1, SPTBN2, LTBP1, LACC1, ACBD5, SIGLEC12, KIAA1755, GORAB, FANCB, DMAC2, SMARCAD1, DPP6, ABRAXAS1, CLHC1, PCSK9, PRLHR, SLC9C1, GLI1, MUC5B, NELL1, PIK3C2G, IGFBP1, ECM1, CCL22, GZMB, CDH5, SLC17A9, OR51A2, CFAP57, MPP7, ZFYVE27, SGCE, OR10X1, ART4, LBR, ARHGAP24, SP110, SPANXN5, TSPYL5, PCK2, PLA2G4C, COL11A1, SLC12A1, CRELD1, OR51F1, CCDC171, PLA2G2D, FBN1, KIF17, PHF21A, BMS1, COL17A1, BAAT, FNIP1, SZT2, SNAPC4, ATRNL1, ITIH4, LOC728392, AARS2, CALCOCO2, BMP3, FUT3, SCN10A, SERPINF2, PROCR, KISS1, C1S, PCK1, FBXO38, SERTAD1, KIR3DL2, GP1BA, PALLD, TAS1R1, FAM91A1, PYY, SLC7A9, HCFC1, MAGEB16, ABCC3, TRPM3, TBCK, EXPH5, PGM1, ABCC8, SPATA46, RBMXL2, PGLYRP4, RABGGTA, FHOD3, CCR2, EIF2S3, USP24, POLE, TFPI, TF, IFIH1, RAPGEF6, BICC1, GPC6, SPTB, CYP4A22, AFP, LAMC3, DNAH10, PEAR1, KCNE4, PAX4, IQCE, PEMT, IL12RB2, PLG, SI, ZNF335, ACTR3C, NAT10, IL10RA, PCM1, DYRK1A, C7, ANKK1, CNTNAP5, EPHA6, ABCA4, ACSBG2, TTLL11, SFTPC, CTNNA3, NPSR1, ZNF813, LRP1, NCAM1, NECTIN1, CLYBL, ITIH1, GRK4, STRA6, ZFR2, TNFRSF10A, SLC52A1, MSX2, TTF2, AP3B1, TAF3, MMP3, NAPSA, PTPN13, CHD1L, CYP4B1, ADAM22, UGT8, ABCB5, TMPRSS5, PRX, HLX, SGSM2, ZNF543, FUZ, NOTCH1, BIRC5, AHNAK2, CTSC, CAMK2D, ANO7, AKR7A3, F5, NUDT6, CDH15, ZIM3, HSPG2, SLC14A2, FLG, CEMIP2, ABCG8, BMPR2, SERPINA10, GSDMA, MIA3, CLCA2, ZAN, ADRB1, PTPRQ, CA6, TCF3, PTPRD, BCL2, DIS3L2, SLC4A3, CDX2, ZNF419, ATF6, NEU2, OR51B2, FBN3, PFAS, PDE1C, ALX4, FAT2, COL1A1, SLC45A2, COL14A1, GOLGA3, KDR, IFT54, SDC3, AXL, PASK, POLD1, GLIS3, TSEN2, RXFP2, CCDC40, FREM3, LAMA3, SLC22A1, LAMA2, NHLRC1, RTTN, CARD9, FLT3, CALHM1, ERV3-1, GSDMB, CNOT4, TMPRSS6, OTOGL, DMD, RNASE3, SERPINA6, RTKN2, RP1, LRRN1, UBAP2, NAV2, DPM2, OBSCN, PPP1R3A, HSP90AA1, LAMC1, TNC, ASPM, OR51B4, CLCN1, MST1R, RB1CC1, LIPI, ARHGAP31, DCDC2, SPAG1, HPS4, MMP14, CCDC88C, CEP126, SLCO2B1, NBAS, EI24, WDR4, DDIAS, STING1, SPINK5, PDCD1, OR51B5, SERPINB7, PGC, TEP1, ZACN, DSPP, COX10, MOK, TDRD7, DNAAF11, PTPRB, ARHGAP29, KIR2DS4, LRRC34, BBOF1, COL4A1, VSIG10, GLDC, CYP2F1, LAMB3, CDKAL1, PARL, STXBP5, AKR1E2, ATM, HYDIN, CER1, ZNF24, MMEL1, PRMT3, MBD6, MAN2A2, SLK, LRP5, NFKBIE, PRDM2, SALL1, DLAT, CDK5RAP3, ZNF544, OVCH2, CFI, SLIT3, MYLK, TMPRSS15, POMGNT1, ARMS2, ITIH3, A2M, CLCNKA, PMP22, ROBO2, SLC29A3, C1R, BEAN1, TGM2, DBT, AQP9, EXO5, ROM1, HPS5, AKAP3, MYO5A, FAM20C, NPC2, CYP26C1, KPRP, USH2A, PIGN, RNASEL, NOBOX, PRDM16, FDXACB1, TNFRSF10B, HERC2, STK33, ITGA4, ZNF77, XDH, EPG5, SYT11, KIF7, OR10J1, SRPX, COL15A1, CEP164, TAS1R2, TSHZ1, ZC3HC1, KLK3, RFX2, ATXN2, WDR13, MECOM, UBQLN3, CUX2, CYP2A6, PABPC1, ROBO3, GRM1, TSHR, ACAN, NBPF1, PER1, TMC3, SORBS1, KRT38, IL16, SLC17A3, FBLN2, DRC5, GRIP1, PPARGC1B, CNGB3, CMKLR2, ASCC3, CASP9, TRIL, PDLIM5, MUC2, MLPH, CD1E, TICRR, CCDC33, ARL13B, ABCC12, CBY2, TCF12, MITF, AOC1, TMEM38B, OR52B6, UNC13A, ABCA10, DHTKD1, DDOST, RUNX1, KRT13, GARIN4, EGF, DAPK1, SORCS1, AOAH, CACNA1I, SPATA21, NAGPA, MACC1, SLC6A18, SUCLA2, VWA3B, GALNTL5, DCC, ARL11, AKR7A2, NQO2, FREM2, ANKRD11, OR13G1, CCDC148, SIX5, SPATA7, CAMKK1, WDR35, CARD16, CIITA, LRSAM1, CCDC170, C8B, CASP8, CEP63, AKR1C4, SNX19, BCORL1, DNAH11, SAXO1, TNFAIP2, CCDC14, DCAF13, CYP4F12, HK1, PEX3, PLA2G3, KMT5B, ATXN1, CSAG1, ABCC11, TMC8, RMI1, DGCR2, ANO3, TNFSF14, B9D2, SERPINB11, ABCA1, ZNF778, FMN1, SART3, ERMAP, CORIN, BRCA1, MCF2L2, MFGE8, RHBDF2, LCNL1, TSHB, PRB4, LRP6, PIK3R2, MDN1, RYR3, CSNK1A1L, ALK, IL34, UBD, MEP1B, DTHD1, NCF4, CUL7, PIF1, ANKRD26, CYP1A1, A4GALT, SERPINB2, PRB2, GJA3
